Paper: PMC10981091
Source: Rummagene, which extracts columns of genes from supplementary tables. Genes are given as human symbols even where the study used another organism, and not in the table's order.

Column: main.nxml-Table_3-Nearest_gene
Genes (25): ZKSCAN1, SLC2A5, ICAM3, ARHGEF38, IFNAR2, FUT2, JAK1, TMPRSS2, HLA-DPB1, SFTPD, ELF5, IRF1, IL10RB, DPP9, MUC5B, BCL11A, NXPE3, PLSCR1, FBRSL1, ACE2, AK5, ATP5PO, HIP1, HLA-G, ABO
